Paper: PMC5702460
Gene lists read by software from the paper's tables and supplementary files (Rummagene). Names were converted to human gene symbols, whatever the organism studied; row order is not kept.

Column: fcell-05-00098.nxml--Gene_Uniprot_accession_number
Caption: of epithelial cells. Cells were untreated (Control) or infected with Hazara virus at MOI **1**  Alterations in the human cellular interactome of the Hazara virus N compared to the control non-infected cellsCANXCPVLYWHABSTIP1LASP1DPYSL2RYR3LRP1BPRDX1TXNDC5ST13ALDOAFBXO2HSPD1ANXA2MDH1PGK1VIL1PDIA4RPRD1BENO1EEF1DTALDO1PABPC4TIAL1NONOSYNCRIPHSPA9DDX3XHIST1H1BDAP3EWSR1CARM1GNB2L1HNRNL
Genes (34): ALDOA ANXA2 CANX CARM1 CPVL DAP3 DDX3X DPYSL2 EEF1D ENO1 EWSR1 FBXO2 H1-5 HSPA9 HSPD1 LASP1 LRP1B MDH1 NONO PABPC4 PDIA4 PGK1 PRDX1 RACK1 RPRD1B RYR3 ST13 STIP1 SYNCRIP TALDO1 TIAL1 TXNDC5 VIL1 YWHAB
